Paper: PMC3540081
Source: Rummagene, which extracts columns of genes from supplementary tables. Genes are given as human symbols even where the study used another organism, and not in the table's order.

Column: pone.0053328.s005.doc-0-Common_name_Abbreviation
Caption: 88 of which were more abundant in T24T. Among the 289 differentially expressed proteins (**Table S1**)  Proteins with altered abundance in bladder cancer metastatic cells. All proteins were identified at >99% confidence (corresponding to a Mascot score >46). The table includes accession number (gi), protein name, molecular weight (in kD), gene array ratio, SILAC ratios and the standard deviation (SD, n = 2). All proteins were identified in the two SILAC replicates with at least two unique peptides. Proteins previously described to be involved in cancer metastases are highlighted in italics, while those reported to be related to bladder cancer metastases are highlighted in bold.(DOC)  Click here for additional data file
Genes (227): ACLY ACO1 ACTA1 ACTL6A ACTN1 ADAR AHNAK AIFM1 ALDH18A1 ANXA11 ANXA2 ANXA6 APEH ATP2A2 BAIAP2L1 CAPG CAPN1 CAPZA1 CARS1 CAV1 CAVIN1 CCDC47 CCT2 CCT4 CCT5 CCT7 CCT8 CD44 CDC37 CENPB CHID1 CKAP4 COPB1 CORO1B CORO1C CPNE3 CSNK2A2 CSRP1 CTPS1 CUL2 CUL3 CUL4B DARS1 DDX24 DDX6 DHX29 DNAI7 DPYSL2 ECPAS EEA1 EEF1A2 EEF1G EHD1 EHD4 EIF2S2 EIF3CL EIF3F EMC2 EMD EPRS1 EZR FAM120A FARSB FASN FEN1 FKBP4 FLNA FLNB FLNC G6PD GDI1 GLS GNAS GSN GSS GSTP1 H1-10 H4C15 HDLBP HK1 HMGCS1 HSPD1 IARS1 IPO4 IPO5 IPO9 IQGAP1 ITGA2 JUP KARS1 KRR1 KRT8 KTN1 LAMP1 LARS1 LAS1L LMNB1 LRPPRC LRRC59 LSS MAN2A1 MKI67 MLEC MSN MTDH MYBBP1A MYH10 MYH9 MYO6 MYOF NARS1 NSF NUMA1 NUP133 NUP155 OCIAD1 PABPC1 PADI2 PDCD4 PDIA3 PDIA4 PDLIM7 PFAS PFKM PGAM5 PHB1 PHF6 PKM PLEC PLIN3 PLS3 PMPCA PNKP PPP1R7 PRDX1 PSMD5 PYCR1 PYGL PYM1 RAN RARS1 RCC2 RO60 RPL10A RPL11 RPL12 RPL13 RPL13A RPL15 RPL18 RPL19 RPL24 RPL29 RPL3 RPL4 RPL5 RPL6 RPL7 RPL7A RPL8 RPLP0 RPN1 RPN2 RPS2 RPS3 RPS3A RPS4X RPS5 RPS6 RPS7 RPS8 RPS9 RPSA RRBP1 RRM1 RTN4 SAFB SEC22B SERBP1 SET SF3A1 SF3B1 SFXN1 SFXN3 SLC1A5 SLC25A1 SLC25A11 SLC25A24 SLC25A5 SND1 SNRNP40 SNRPN SPCS3 SPTBN1 SQOR SRP68 SRSF9 SSR1 TAGLN2 TCEA1 TCP1 TGM2 THOC6 TKFC TMEM109 TOMM22 TPM2 TPM3 TPM4 TPT1 TRIM25 TRIM28 TRIP13 TUBG2 UAP1 UBA1 UBQLN1 UGDH UMPS USP5 VCL VDAC3 VRK1 WARS1 XAB2 YBX1 ZRANB2

Column: pone.0053328.s007.xls-831_proteins-Abbreviation
Caption: oligonucleotide microarrays for the candidates identified by both methods (n = 438) (Table 1, **Table S3**)  Detailed information of ratios obtained from the proteins identified by SILAC (831 proteins, first sheet) and those measured simultaneously by oligonucleotide arrays (438 proteins, second sheet), including probe identification and gene description of the oligonucleotide arrays. (XLS)  Click here for additional data file
Genes (807): AARS1 AATF ABCF1 ACAD9 ACLY ACO1 ACO2 ACTA1 ACTB ACTL6A ACTN1 ACTN4 ACTR3 ADAR ADSL ADSS2 AFG3L2 AGL AHNAK AIFM1 ALDH18A1 ALDH9A1 ALYREF ANXA11 ANXA2 ANXA4 ANXA5 ANXA6 AP1M1 AP2B1 APEH APEX1 API5 APMAP ARCN1 ARHGAP1 ARPC2 ARPC3 ASNS ATAD3A ATIC ATP1A1 ATP2A2 ATP5F1A ATP5F1B ATXN10 BAG2 BAG6 BAIAP2L1 BASP1 BCAS2 BLMH BUB3 C1QBP C1orf174 CACYBP CAD CALD1 CALR CALU CAND1 CANX CAP1 CAPG CAPN1 CAPN2 CAPZA1 CAPZB CARS1 CAV1 CAVIN1 CCAR1 CCDC47 CCNK CCT2 CCT3 CCT4 CCT5 CCT6A CCT7 CCT8 CD44 CDC37 CDC5L CDC73 CDK11B CDK7 CDK9 CDKN2AIP CEBPZ CENPB CHCHD3 CHD1L CHD4 CHID1 CKAP4 CKAP5 CLIC1 CLTC CNDP2 CNN3 COLGALT1 COPA COPB1 COPE COPG1 COPS2 CORO1A CORO1B CORO1C CPNE1 CPNE3 CPSF6 CSE1L CSNK1A1 CSNK2A1 CSNK2A2 CSRP1 CSTF1 CSTF3 CTNNA1 CTNNBL1 CTPS1 CTR9 CUL2 CUL3 CUL4B CWC22 CYFIP1 DARS1 DAZAP1 DCTN1 DCTN2 DDB1 DDOST DDX1 DDX17 DDX18 DDX21 DDX23 DDX24 DDX27 DDX39A DDX3X DDX42 DDX46 DDX47 DDX5 DDX6 DEK DENR DHX15 DHX16 DHX29 DHX9 DIAPH1 DIMT1 DIS3 DKC1 DLAT DLD DLST DNAI7 DNAJB11 DNAJC8 DNAJC9 DNM2 DNMT1 DPF2 DPYSL2 DRG1 DTD1 DYNC1H1 DYNC1I2 EBNA1BP2 ECH1 ECPAS EEA1 EEF1A1 EEF1A2 EEF1D EEF1G EEF2 EFTUD2 EGFR EHD1 EHD4 EIF2A EIF2S1 EIF2S2 EIF2S3 EIF3B EIF3CL EIF3D EIF3E EIF3F EIF3G EIF3H EIF3I EIF3J EIF3L EIF4A1 EIF4A3 EIF4H EIF5 EIF5B EIF6 ELAVL1 EMC2 EMD EMG1 ENO1 EPHA2 EPRS1 ERO1A ERP29 ESYT1 ETF1 EWSR1 EXOSC10 EXOSC2 EXOSC3 EXOSC6 EXOSC7 EZR FAM120A FAM50B FANCI FARSB FASN FASTKD4 FBL FEN1 FKBP3 FKBP4 FLII FLNA FLNB FLNC FLOT1 FNTA FRG1 FSCN1 FUBP1 FUBP3 FUS G3BP1 G6PD GANAB GAPDH GAR1 GART GDI1 GDI2 GLG1 GLRX3 GLS GLUD1 GLYR1 GNAI2 GNAS GNB4 GPI GRB2 GRWD1 GSN GSS GSTP1 GTF2F2 GTPBP4 H1-0 H1-10 H1-2 H1-3 H1-5 H2AC4 H4C15 HADHA HADHB HARS1 HDLBP HK1 HMGB2 HMGB3 HMGCS1 HMGN1 HNRNPA0 HNRNPA1 HNRNPA2B1 HNRNPA3 HNRNPAB HNRNPC HNRNPD HNRNPDL HNRNPF HNRNPH1 HNRNPH3 HNRNPK HNRNPM HNRNPR HNRNPU HNRNPUL2 HP1BP3 HSD17B4 HSP90AA1 HSP90AB1 HSP90B1 HSPA1B HSPA4 HSPA5 HSPA8 HSPA9 HSPD1 HSPH1 HYOU1 IARS1 IGF2BP1 IGF2BP2 IK ILF2 ILF3 ILK IMMT IMP3 IMPDH2 INTS1 IPO11 IPO4 IPO5 IPO7 IPO9 IQGAP1 ITGA2 ITGA3 ITGB1 JUP KARS1 KHDRBS1 KHSRP KIF2A KIF5B KPNB1 KRR1 KRT18 KRT8 KTN1 LAMP1 LAMP2 LAP3 LARS1 LAS1L LASP1 LDHA LDHB LEO1 LMNA LMNB1 LMNB2 LRPPRC LRRC47 LRRC59 LSS LTA4H LUC7L2 LUC7L3 LYAR MACROH2A1 MAN2A1 MAP4 MAPK1 MAT2A MATR3 MCM2 MCM3 MCM4 MCM5 MCM6 MCM7 MCTS1 MDH2 MED23 MFAP1 MKI67 MLEC MORF4L1 MPG MRE11 MRTO4 MSH2 MSH6 MSI2 MSN MT-CO2 MTA2 MTCH2 MTDH MTHFD1 MTHFD1L MTREX MYBBP1A MYH10 MYH9 MYO1C MYO6 MYOF NAA15 NACA NAP1L1 NARS1 NAT10 NCAPD2 NCBP1 NCKAP1 NCLN NCSTN NDUFA9 NDUFB10 NDUFB9 NDUFS1 NDUFS3 NDUFV2 NELFB NHP2 NMNAT1 NOC3L NONO NOP2 NOP56 NOP58 NPEPPS NPLOC4 NPM1 NRDC NRM NSF NSMCE3 NSUN2 NUCLEOLIN NUDT21 NUMA1 NUP133 NUP155 NUP205 NUP50 NUP54 NUP93 NXF1 OCIAD1 ORC4 ORC5 P4HB PA2G4 PABPC1 PABPC1L2B PABPC4 PACSIN2 PADI2 PAF1 PANK4 PARP1 PAWR PCBP1 PCBP2 PCID2 PCNA PDAP1 PDCD11 PDCD4 PDCD6 PDCD6IP PDIA3 PDIA4 PDIA6 PDLIM7 PDS5A PDS5B PELP1 PFAS PFKM PFKP PGAM5 PGD PGK1 PGM1 PHB1 PHB2 PHF6 PHGDH PKM PLEC PLIN3 PLOD1 PLS3 PMPCA PNKP POLR1B POLR1E POLR2E POP1 PPIB PPP1CA PPP1R7 PPP1R8 PPP2R1A PRDX1 PRDX3 PRKACA PRKCSH PRKDC PRMT1 PRMT5 PRPF19 PRPF4 PRPF40A PRPF8 PSIP1 PSMB1 PSMC1 PSMC2 PSMC3 PSMD1 PSMD11 PSMD12 PSMD2 PSMD3 PSMD5 PSPC1 PTBP1 PTPN11 PUF60 PYCR1 PYCR2 PYGB PYGL PYM1 QKI RAB14 RAB3GAP2 RAB5C RAB7A RAB8A RACK1 RAD50 RAE1 RALY RAN RANBP2 RANGAP1 RARS1 RARS2 RBBP4 RBBP5 RBBP7 RBM25 RBM39 RBM4 RBM5 RBMX RCC2 RDX RECQL RFC1 RFC2 RFC3 RFC4 RFC5 RIC8A RIOX2 RNH1 RNPEP RO60 RPL10A RPL11 RPL12 RPL13 RPL13A RPL15 RPL18 RPL19 RPL24 RPL29 RPL3 RPL4 RPL5 RPL6 RPL7 RPL7A RPL8 RPLP0 RPN1 RPN2 RPRD1A RPRD1B RPS2 RPS27A RPS3 RPS3A RPS4X RPS5 RPS6 RPS7 RPS8 RPS9 RPSA RRAS2 RRBP1 RRM1 RSL1D1 RTCB RTN4 RTRAF RUVBL1 RUVBL2 SAFB SARNP SART1 SCCPDH SCRN1 SEC22B SEC23A SERBP1 SERPINH1 SET SF3A1 SF3A2 SF3A3 SF3B1 SF3B2 SF3B3 SFPQ SFXN1 SFXN3 SHMT1 SHMT2 SIN3A SKIC8 SLC1A5 SLC25A1 SLC25A11 SLC25A12 SLC25A13 SLC25A24 SLC25A3 SLC25A4 SLC25A5 SLC3A2 SMARCA4 SMARCA5 SMARCB1 SMARCC1 SMARCC2 SMARCE1 SMC1A SMC2 SMC3 SMC4 SMCHD1 SMNDC1 SMU1 SND1 SNRNP200 SNRNP27 SNRNP40 SNRPA1 SNRPB2 SNRPC SNRPN SNX6 SPCS2 SPCS3 SPTAN1 SPTBN1 SQOR SRBD1 SRI SRP54 SRP68 SRP72 SRPRA SRPRB SRRT SRSF1 SRSF2 SRSF4 SRSF5 SRSF6 SRSF7 SRSF9 SSB SSR1 SSRP1 ST13 STAG1 STAG2 STIP1 STOML2 STRAP SUPT16H SYMPK SYNCRIP TAGLN2 TARDBP TARS1 TCEA1 TCERG1 TCOF1 TCP1 TEX10 TFAM TFCP2 TFRC TGM2 THOC2 THOC3 THOC6 THRAP3 TIAL1 TIMM23 TIMM50 TJP2 TKFC TKT TLN1 TMED10 TMEM109 TMPO TNPO1 TOMM22 TOMM40 TOMM70 TOP1 TOP2A TOP2B TPI1 TPM1 TPM2 TPM3 TPM4 TPP2 TPR TPT1 TRA2B TRAP1 TRIM25 TRIM28 TRIP13 TSLIG3B TUBA1A TUBA1C TUBB TUBB4B TUBG2 TUFM TXNDC5 TXNRD1 U2AF1 U2AF2 U2SURP UAP1 UBA1 UBA6 UBQLN1 UBTF UGDH UGGT1 UMPS UQCRC1 UQCRC2 UQCRFS1 USO1 USP14 USP39 USP5 VAPA VAPB VARS1 VAT1 VCL VCP VDAC1 VDAC2 VDAC3 VIM VPS35 VRK1 WARS1 WDR1 WDR18 WDR5 WDR82 WDR89 XAB2 XPO1 XPOT XRCC5 XRCC6 XRN2 YARS1 YBX1 YWHAB YWHAE YWHAG YWHAH YWHAQ YWHAZ ZNF326 ZRANB2

Column: pone.0053328.s007.xls-common_438_gene_and_proteins-Abbreviation
Genes (433): AARS1 ABCF1 ACLY ACO1 ACO2 ACTA1 ACTB ACTN1 ACTR3 ADAR ADSL AFG3L2 AGL AHNAK ANXA11 ANXA2 ANXA4 ANXA5 ANXA6 AP2B1 APEH API5 ARCN1 ARPC2 ASNS ATP1A1 ATP5F1B BAG6 BASP1 BCAS2 BLMH BUB3 CACYBP CAD CALD1 CALR CALU CAND1 CAP1 CAPG CAPN1 CAPZA1 CAPZB CARS1 CAV1 CCNK CCT2 CCT3 CCT4 CCT6A CCT7 CCT8 CD44 CDC37 CDC5L CDK11B CDK9 CENPB CHD1L CHD4 CLIC1 CLTC CNN3 COPA COPB1 COPE CORO1A CORO1C CPNE1 CPNE3 CPSF6 CSE1L CSNK1A1 CSNK2A1 CSNK2A2 CSRP1 CSTF1 CSTF3 CTNNA1 CTPS1 CUL2 CUL3 CUL4B DARS1 DAZAP1 DCTN1 DCTN2 DDX1 DDX17 DDX18 DDX21 DDX24 DDX42 DDX5 DDX6 DEK DKC1 DNM2 DNMT1 DPYSL2 DRG1 ECH1 ECPAS EEA1 EEF1A1 EEF1A2 EEF1D EEF1G EEF2 EGFR EHD1 EIF2S1 EIF2S3 EIF4A1 EIF5 EIF6 ELAVL1 ENO1 EPHA2 EPRS1 ERO1A ETF1 EWSR1 EZR FEN1 FKBP3 FKBP4 FLII FLNA FLNC FLOT1 FRG1 FUBP1 FUS G3BP1 G6PD GAPDH GAR1 GART GDI1 GDI2 GLG1 GLS GLUD1 GLYR1 GNAI2 GNAS GPI GRWD1 GSN GSS GSTP1 H1-0 H1-10 HADHB HARS1 HDLBP HK1 HMGB2 HMGCS1 HNRNPD HNRNPDL HP1BP3 HSD17B4 HSP90B1 HSPA1B HSPD1 IARS1 ILF2 ILF3 ILK IMMT IMPDH2 INTS1 IPO4 IPO5 IQGAP1 ITGA2 ITGA3 ITGB1 JUP KARS1 KHSRP KIF5B KRT18 KRT8 KTN1 LAMP1 LAMP2 LASP1 LDHA LDHB LMNA LMNB1 MACROH2A1 MAN2A1 MAP4 MAPK1 MAT2A MATR3 MCM2 MCM3 MCM5 MCM6 MFAP1 MPG MRE11 MSH2 MSH6 MSN MTCH2 MTHFD1 MYBBP1A MYH10 MYO1C MYO6 NACA NAP1L1 NARS1 NCKAP1 NDUFS1 NDUFS3 NDUFV2 NHP2 NONO NOP2 NOP56 NPM1 NSF NUCLEOLIN NUMA1 NUP155 NUP50 NUP54 ORC4 ORC5 P4HB PABPC4 PACSIN2 PAWR PCBP2 PCNA PDCD4 PDCD6 PDCD6IP PFKM PFKP PGD PGK1 PGM1 PHB1 PHGDH PKM PLEC PLOD1 PLS3 PNKP POLR2E PPIB PPP1CA PPP1R7 PPP1R8 PPP2R1A PRDX3 PRKACA PRKCSH PRKDC PSMB1 PSMC1 PSMC2 PSMD1 PSMD12 PSMD2 PSMD3 PTPN11 PYCR1 PYGB PYGL QKI RAB14 RAB5C RACK1 RAD50 RAE1 RALY RANBP2 RANGAP1 RARS1 RBBP4 RBBP5 RBBP7 RBM4 RBM5 RDX RECQL RFC1 RFC2 RFC3 RFC4 RFC5 RNH1 RNPEP RPL10A RPL11 RPL12 RPL13A RPL15 RPL18 RPL19 RPL24 RPL29 RPL3 RPL4 RPL5 RPL6 RPL7 RPL7A RPL8 RPLP0 RPN1 RPS2 RPS27A RPS3 RPS3A RPS4X RPS5 RPS6 RPS8 RPS9 RRBP1 RRM1 RUVBL1 RUVBL2 SAFB SART1 SEC23A SERPINH1 SET SF3A1 SF3A3 SF3B1 SF3B2 SF3B3 SFPQ SHMT1 SHMT2 SLC1A5 SLC25A11 SLC25A12 SLC25A13 SLC25A3 SLC25A4 SLC25A5 SLC3A2 SMARCA4 SMARCA5 SMARCB1 SMARCC1 SMARCC2 SMARCE1 SMC2 SMC4 SNRPA1 SNRPB2 SNRPC SNRPN SNX6 SPTBN1 SRI SRP54 SRP72 SRPRA SRRT SRSF1 SRSF2 SRSF4 SRSF5 SRSF6 SRSF7 SRSF9 SSB SSR1 SSRP1 ST13 STAG2 TAGLN2 TARDBP TARS1 TCOF1 TCP1 TFAM TFCP2 TFRC TGM2 TIAL1 TJP2 TLN1 TOMM70 TOP1 TOP2B TPI1 TPM1 TPM2 TPP2 TPR TPT1 TRA2B TRAP1 TRIP13 TUBB TUBG2 TUFM TXNRD1 U2AF1 UBTF UGDH UMPS UQCRC1 UQCRC2 USP14 USP5 VAPB VCL VDAC1 VIM VPS35 VRK1 WARS1 WDR1 YWHAB YWHAH YWHAQ YWHAZ

Column: pone.0053328.s006.xls-T24_2-1_csv_xls-Unnamed_4
Caption: list of proteins identified in both replicates (n = 831) using SILAC is in **Table S2**  Protein ID and quantification. Proteins are listed alphabetically according to Protein Name. Proteins were identified according to the NCBI human databases (NCBI GI #s given for each ID). The table includes the corresponding UniProt and IPI accession numbers where available, Mascot scores corresponding to the highest scoring occurrence of a given protein or peptide, and GO annotations. T24T/T24 SILAC ratio = Intensity of the heavy peptide (C13)/Intensity of the light peptide (C12).(XLS)  Click here for additional data file
Genes (812): AARS1 AATF ABCF1 ACAD9 ACLY ACO1 ACO2 ACTA1 ACTB ACTL6A ACTN1 ACTN4 ACTR3 ADAR ADSL ADSS2 AFG3L2 AGL AHNAK AIFM1 ALDH18A1 ALDH9A1 ALYREF ANXA11 ANXA2 ANXA4 ANXA5 ANXA6 AP1M1 AP2B1 APEH APEX1 API5 APMAP ARCN1 ARHGAP1 ARPC2 ARPC3 ASNS ATAD3A ATIC ATP1A1 ATP2A2 ATP5F1A ATP5F1B ATXN10 BAG2 BAG6 BAIAP2L1 BASP1 BCAS2 BLMH BUB3 C1QBP C1orf174 CACYBP CAD CALD1 CALR CALU CAND1 CANX CAP1 CAPG CAPN1 CAPN2 CAPZA1 CAPZB CARS1 CAV1 CAVIN1 CCAR1 CCDC32 CCDC47 CCNK CCT2 CCT3 CCT4 CCT5 CCT6A CCT7 CCT8 CD44 CDC37 CDC5L CDC73 CDK1 CDK11B CDK7 CDK9 CDKN2AIP CEBPZ CENPB CHCHD3 CHD1L CHD4 CHID1 CKAP4 CKAP5 CLIC1 CLTC CNDP2 CNN3 COLGALT1 COPA COPB1 COPE COPG1 COPS2 CORO1A CORO1B CORO1C CPNE1 CPNE3 CPSF6 CSE1L CSNK1A1 CSNK2A1 CSNK2A2 CSRP1 CSTF1 CSTF3 CTNNA1 CTNNBL1 CTPS1 CTR9 CUL2 CUL3 CUL4B CWC22 CYFIP1 DARS1 DAZAP1 DCTN1 DCTN2 DDOST DDX1 DDX17 DDX18 DDX21 DDX23 DDX24 DDX27 DDX39A DDX3X DDX42 DDX46 DDX47 DDX5 DDX6 DEK DENR DHX15 DHX16 DHX29 DHX9 DIAPH1 DIMT1 DIS3 DKC1 DLAT DLD DLST DNAI7 DNAJB11 DNAJC8 DNAJC9 DNM2 DNMT1 DPF2 DPYSL2 DRG1 DTD1 DYNC1H1 DYNC1I2 EBNA1BP2 ECH1 ECPAS EEA1 EEF1A1 EEF1A2 EEF1D EEF1G EEF2 EFTUD2 EGFR EHD1 EHD4 EIF2A EIF2S1 EIF2S2 EIF2S3 EIF3B EIF3CL EIF3D EIF3E EIF3F EIF3G EIF3H EIF3I EIF3J EIF3L EIF4A1 EIF4A3 EIF4H EIF5 EIF5B EIF6 ELAVL1 EMC2 EMD EMG1 ENO1 EPHA2 EPRS1 ERO1A ERP29 ESYT1 ETF1 EWSR1 EXOSC10 EXOSC2 EXOSC3 EXOSC6 EXOSC7 EZR FAM120A FAM50B FANCI FARSB FASN FASTKD4 FBL FEN1 FKBP3 FKBP4 FLII FLNA FLNB FLNC FLOT1 FNTA FRG1 FSCN1 FUBP1 FUBP3 FUS G3BP1 G6PD GANAB GAPDH GAR1 GART GDI1 GDI2 GLG1 GLRX3 GLS GLUD1 GLYR1 GNAI2 GNAS GNB4 GPI GRB2 GRWD1 GSN GSS GSTP1 GTF2F2 GTPBP4 H1-0 H1-10 H1-2 H1-3 H1-5 H2AC4 H4C15 HADHA HADHB HARS1 HDLBP HK1 HMGB2 HMGB3 HMGCS1 HMGN1 HNRNPA0 HNRNPA1 HNRNPA2B1 HNRNPA3 HNRNPAB HNRNPC HNRNPD HNRNPDL HNRNPF HNRNPH1 HNRNPH3 HNRNPK HNRNPM HNRNPR HNRNPU HNRNPUL2 HP1BP3 HSD17B4 HSP90AA1 HSP90AB1 HSP90B1 HSPA1B HSPA4 HSPA5 HSPA8 HSPA9 HSPD1 HSPH1 HYOU1 IARS1 IGF2BP1 IGF2BP2 IK ILF2 ILF3 ILK IMMT IMP3 IMPDH2 INTS1 IPO11 IPO4 IPO5 IPO7 IPO9 IQGAP1 ITGA2 ITGA3 ITGB1 JUP KARS1 KHDRBS1 KHSRP KIF2A KIF5B KPNA2 KPNB1 KRR1 KRT18 KRT8 KTN1 LAMP1 LAMP2 LAP3 LARS1 LAS1L LASP1 LDHA LDHB LEO1 LMNA LMNB1 LMNB2 LRPPRC LRRC47 LRRC59 LSS LTA4H LUC7L2 LUC7L3 LYAR MACROH2A1 MAN2A1 MAP4 MAPK1 MAT2A MATR3 MCM2 MCM3 MCM4 MCM5 MCM6 MCM7 MCTS1 MDH2 MED23 MFAP1 MKI67 MLEC MORF4L1 MPG MRE11 MRTO4 MSH2 MSH6 MSI2 MSN MT-CO2 MTA2 MTCH2 MTDH MTHFD1 MTHFD1L MTREX MYBBP1A MYH10 MYH9 MYO1C MYO6 MYOF NAA15 NACA NAP1L1 NARS1 NAT10 NCAPD2 NCBP1 NCKAP1 NCLN NCSTN NDUFA9 NDUFB10 NDUFB9 NDUFS1 NDUFS3 NDUFV2 NELFB NHP2 NMNAT1 NOC3L NONO NOP2 NOP56 NOP58 NPEPPS NPLOC4 NPM1 NRDC NRM NSF NSMCE3 NSUN2 NUCLEOLIN NUDT21 NUMA1 NUP133 NUP155 NUP205 NUP50 NUP54 NUP93 NXF1 OCIAD1 ORC4 ORC5 P4HB PA2G4 PABPC1 PABPC1L2B PABPC4 PACSIN2 PADI2 PAF1 PANK4 PARP1 PAWR PCBP1 PCBP2 PCID2 PCNA PDAP1 PDCD11 PDCD4 PDCD6 PDCD6IP PDIA3 PDIA4 PDIA6 PDLIM7 PDS5A PDS5B PELP1 PFAS PFKM PFKP PGAM5 PGD PGK1 PGM1 PHB1 PHB2 PHF6 PHGDH PKM PLEC PLIN3 PLOD1 PLS3 PMPCA PNKP POLR1B POLR1E POLR2E POP1 PPIB PPP1CA PPP1R7 PPP1R8 PPP2R1A PRDX1 PRDX3 PRKACA PRKCSH PRKDC PRMT1 PRMT5 PRPF19 PRPF4 PRPF40A PRPF8 PSIP1 PSMB1 PSMC1 PSMC2 PSMC3 PSMD1 PSMD11 PSMD12 PSMD2 PSMD3 PSMD5 PSPC1 PTBP1 PTPN11 PUF60 PYCR1 PYCR2 PYGB PYGL PYM1 QKI RAB14 RAB3GAP2 RAB5C RAB7A RAB8A RACK1 RAD50 RAE1 RALY RAN RANBP2 RANGAP1 RARS1 RARS2 RBBP4 RBBP5 RBBP7 RBM25 RBM39 RBM4 RBM5 RBMX RCC2 RDX RECQL RFC1 RFC2 RFC3 RFC4 RFC5 RIC8A RIOX2 RNH1 RNPEP RO60 RPL10A RPL11 RPL12 RPL13 RPL13A RPL15 RPL17 RPL18 RPL19 RPL21 RPL23A RPL24 RPL29 RPL3 RPL4 RPL5 RPL6 RPL7 RPL7A RPL8 RPLP0 RPN1 RPN2 RPRD1A RPRD1B RPS2 RPS27A RPS3 RPS3A RPS4X RPS5 RPS6 RPS7 RPS8 RPS9 RPSA RRAS2 RRBP1 RRM1 RSL1D1 RTCB RTN4 RTRAF RUVBL1 RUVBL2 SAFB SARNP SART1 SCCPDH SCRN1 SEC22B SEC23A SERBP1 SERPINH1 SET SF3A1 SF3A2 SF3A3 SF3B1 SF3B2 SF3B3 SFPQ SFXN1 SFXN3 SHMT1 SHMT2 SIN3A SKIC8 SLC1A5 SLC25A1 SLC25A11 SLC25A12 SLC25A13 SLC25A24 SLC25A3 SLC25A4 SLC25A5 SLC3A2 SMARCA4 SMARCA5 SMARCB1 SMARCC1 SMARCC2 SMARCE1 SMC1A SMC2 SMC3 SMC4 SMCHD1 SMNDC1 SMU1 SND1 SNRNP200 SNRNP27 SNRNP40 SNRPA1 SNRPB2 SNRPC SNRPN SNX6 SPCS2 SPCS3 SPTAN1 SPTBN1 SQOR SRBD1 SRI SRP54 SRP68 SRP72 SRPRA SRPRB SRRT SRSF1 SRSF10 SRSF2 SRSF4 SRSF5 SRSF6 SRSF7 SRSF9 SSB SSR1 SSRP1 ST13 STAG1 STAG2 STIP1 STOML2 STRAP SUPT16H SYMPK SYNCRIP TAGLN2 TARDBP TARS1 TCEA1 TCERG1 TCOF1 TCP1 TEX10 TFAM TFCP2 TFRC TGM2 THOC2 THOC3 THOC6 THRAP3 TIAL1 TIMM50 TJP2 TKFC TKT TLN1 TMED10 TMEM109 TMPO TNPO1 TOMM22 TOMM40 TOMM70 TOP1 TOP2A TOP2B TPI1 TPM1 TPM2 TPM3 TPM4 TPP2 TPR TPT1 TRA2B TRAP1 TRIM25 TRIM28 TRIP13 TSLIG3B TUBA1A TUBA1C TUBB TUBB4B TUBG2 TUFM TXNDC5 TXNRD1 U2AF1 U2AF2 U2SURP UAP1 UBA1 UBA6 UBQLN1 UBTF UGDH UGGT1 UMPS UQCRC1 UQCRC2 UQCRFS1 USO1 USP14 USP39 USP5 VAPA VAPB VARS1 VAT1 VCL VCP VDAC1 VDAC2 VDAC3 VIM VPS35 VRK1 WARS1 WDR1 WDR18 WDR5 WDR82 WDR89 XAB2 XPO1 XPOT XRCC5 XRCC6 XRN2 YARS1 YBX1 YWHAB YWHAE YWHAG YWHAH YWHAQ YWHAZ ZNF326 ZRANB2
